Paper: PMC8360952
Source: Rummagene, which extracts columns of genes from supplementary tables. Genes are given as human symbols even where the study used another organism, and not in the table's order.

Column: 41598_2021_Article_96000.nxml--Target
Caption: mg gastrocnemius muscle. The muscle samples were homogenized in 1000 μl TRIreagent in a **2**  Sequences of PCR primers for RPLP0, GAPDH, SNAT2, LAT1, CD98, SLC38A9, Sestrin2, ATF4, and GCN2 mRNAsRPLP0GAPDHSNAT2LAT1CD98SLC38A9Sestrin2ATF4GCN2
Genes (6): ATF4, EIF2AK4, GAPDH, RPLP0, SLC38A2, SLC38A9
